Paper: PMC13540104
Gene lists read by software from the paper's tables and supplementary files (Rummagene). Names were converted to human gene symbols, whatever the organism studied; row order is not kept.

Column: v1.xml-Table_3-Gene_mutation
Genes (11): GLIS3, HNF1A, INS, KCNQ1, NEUROD1, ONECUT1, RFX3, RFX6, RNLS, RREB1, SIX2
